Paper: PMC8941822
Gene lists read by software from the paper's tables and supplementary files (Rummagene). Names were converted to human gene symbols, whatever the organism studied; row order is not kept.

Column: 13148_2022_1262_MOESM2_ESM.xlsx-Gene_Panel-Unnamed_1
Caption: roles in the control of genomic imprinting and involved in DNA methylation (Additional file **2**)  Additional file 2. Table S2. List of prioritized genes in WES analysis
Genes (527): ZNF714 IFI16 CDKN1B ADAMTS19 ZIM2 CPA4 THUMPD2 ARHGDIA NLRP5 TET1 NLRP1 YTHDF2 SNURF PLAG1 CDC20 NPHP4 CYP2B6 MTRR TLE5 SLC22A3 AMHR2 CBX5 DPPA5 FAF1 FDX2 NAP1L5 MAPK1 DLK1 PPA1 ACTN4 FOXE1 AR KAT2A H3-4 ATRX H2BC1 CYP2J2 CRYBG1 LRRK1 DDX43 GLIS3 TUBB4B YBX2 RCBTB1 HSPA1A LARS2 TRIM28 TDG SRPX2 PAPLN EED FST CD83 NPHP3 NANOG ZNF597 SPO11 FGF12 TUBB1 NAPRT NBN ANXA8 KHDC1 PRKAG2 TXLNB CENPC DNMT3B USP26 LIN28A TUT4 FMR1 OPCML WNT4 PCSK1 HYOU1 BAX INVS GNG7 MAPK3 ZNF333 TGFBR3 AIP PADI6 EXOSC10 ARID4B FTO LDHB ZAR1 WT1 DMC1 FIGLA PATL2 MEFV CCDC50 ZFP57 MAGEL2 CACNA1C BLCAP SLC4A7 TP63 NLRP11 PDE6B L3MBTL1 ARAP1 CYP2C19 ZBTB16 RFPL4AL1 ATG5 NOBOX MDGA1 SMCHD1 ZNF331 ADAMTS16 ZNF350 SH3BP2 MOG SELENBP1 ACTB ZNF296 EIF2B2 DIAPH2 SYBU ICAM1 KHDC1L H3-3B COL1A1 GRB10 H2AX THSD7A NLRP10 IL1B GPR3 AGBL3 CEP290 NLRP3 LAMC1 SIX3 INPP5F AIM2 RFPL4A SPA17 PNMA6A SEPTIN4 SLC67A1 SFRP2 POU5F1 EZH2 ZHX3 UTS2 MSH4 FANCF NLRC4 NCAPG2 NAV2 CXCL12 NLRP7 CST1 CUL7 ZP4 DCAF17 UCHL1 BCKDHB PHLDA2 RFPL4B FOXO3 MCM9 KAT5 HSF1 GAS6 YY1 MRPS22 POF1B PLG NLRP9 NR5A1 FAM174B H3C13 PABPC5 FANCA NPM2 FOXO4 CYP24A1 EIF2B3 TP73 IL12RB2 NPHP1 UTF1 SOD1 PSMC3IP LHX8 FSHR CGAS KLHL1 PAK1 SLC9A7 BRD2 NLRP2 CYP19A1 ARVCF SIAH1 NOTCH1 AIFM2 AGMO GNAS CARD8 BTG4 ALKBH3 MEST MSH5 TMEM247 IGF2 H3C4 ARID4A HELQ DNMT3A CALCR APOBEC1 WEE2 TET3 HPRT1 NLGN2 JMJD1C ALKBH5 AMH EIF2B4 KIF25 MTHFR TLE6 H3C6 INHBB VEGFA PRL ITGA8 TUBB2A MCM8 IQCB1 ESR1 H1-8 SPZ1 KCNQ1 ZBED3 GDF9 RTL1 TFPI2 LPAR6 IL18 NANOS3 IZUMO1R EIF2B5 ZFP42 WDR19 ACSL6 ZP3 CNOT7 RNF141 DENND3 TUBB8 OVCH2 NLRP6 SKP2 XPNPEP2 COX6B2 PEG3 S1PR2 USP4 FAM50B PDK4 CASP5 FANCM REC114 CLEC3A FMN2 RGN ANO1 MAPK8IP1 SDHD VSTM5 ATP5MK YAP1 ZNF215 NUDT12 HSP90AA1 CITED2 DNMT1 HDAC2 TUBA1A NLRP13 MYC PCK2 INHA DUX4 CNOT4 SNRPN SGK2 YWHAG ZNF274 DICER1 PMM2 TRIM43B NLRP4 PLEKHG4B GDAP1L1 UHRF1 IRF7 DGCR8 MTA2 TUT7 ZFAND6 IFT54 CDC123 WIF1 TSHB GPR78 SMARCA4 DNAH7 VEZF1 AARS2 NLRP12 NUDC PMS2 ACOT11 KDM1A MYH6 PLAGL1 ART5 CBR1 ZSWIM2 BECN1 USP9X AIRE SEBOX ANO8 LMNA TUBA3E N4BP2L1 UBE2A CBX4 RASGRF1 DIRAS3 NAA60 R3HCC1 MKRN3 HLF CLDN23 ATP5F1B DPPA2 ATM ZP2 ZFP90 PCMT1 PEG10 DLGAP2 AHCY DNMT3L CNOT6 SLA ZFP36L2 TIGAR KLF14 TTL STX16 SUGT1 H2AC1 ACCS HSP90B1 DPPA3 AGO2 CASP1 KCNK9 SGO2 KITLG ZSCAN5A STAG3 MRPL44 ZNF385D TUBB2B MOCS1 LRRTM1 ZDBF2 TCF3 FRG1 FAM149A ZSCAN5B ERAL1 PYCARD DUSP9 H3-7 SYCE1 PSCA LIN28B AS3MT NFE2L2 ZNF10 PAX8 EHMT2 TET2 SDCCAG8 EEA1 PTCHD3 NNAT TUBA1B PROSER2 RB1 P2RX7 NLRP14 CACNA1E AXL TP53BP1 PGRMC1 EXD3 BRCA1 DACH2 TBPL2 TRIM43 TWNK KLHDC10 LIG1 FGF14 NLRP8 TEAD4 SUZ12 CACNA1I ZFAT TG SGCE BMP15 SNU13 SALL4 EIF2B1 TCHH TDRD12 GALT HSD17B4 GDF3 PRDM14 CMKLR2 MELTF DLEU7 BEGAIN OOEP NDN PRMT2 DGKB SKP1 SOX2 THADA USP8 THAP3 H3C3 C6orf47 CNOT2 ICA1L PHACTR2 SPHKAP DAZL CDKAL1 ZBTB33 TYMS EFCC1 USHBP1 ADIPOQ UHRF2 INS ZAR1L HDAC1 CNOT6L DPPA4 TUBA1C CNOT3 NTM CACNA1A CD38 MCTS2 AFF2 RYR3 PANX1 PREPL SCIN VWA2 SETDB1 CEP164 RAPGEF5 ACVR2B TSPAN32 PDPR MCCC1 UBE3A ZC3H12C YWHAZ PDHB ZNF354C CDC5L CNOT1 MEI1 ACTL10 RNF144B RIN2 IGF1R AICDA GRID2 USP7 KHDC3L NUP107 ERCC6 TRAPPC9 TRIP13 ZNF382 RAB7A HFM1 POLG ZP1 PKIA H3-3A KDR SFN CPXM2 SLC22A2 TCL1A TUBB4A CDKN1C SPIDR RHOBTB3 EXO1 FOXL2 CTCF NPAP1 PTK2B
